Paper: PMC12771611
Gene lists read by software from the paper's tables and supplementary files (Rummagene). Names were converted to human gene symbols, whatever the organism studied; row order is not kept.

Column: GENR-2026-1174568-s001.docx-0-Gene_names
Genes (24): AVPR1A, BCL6, BMP1, GDF15, GNRHR, HUNK, KCNH2, MYOC, NCOR2, NDUFA12, NDUFB1, NDUFB2, NR4A1, NR4A2, NR4A3, PPARG, PRKAG2, PSMA4, RARA, RARB, RPS6KA4, SGK1, SSTR5, THRA
